Gene lists read by software from the paper's tables and supplementary files (Rummagene). Names were converted to human gene symbols, whatever the organism studied; row order is not kept.

Genes (7): HTR3A, PTGS2, ALOX5, NR3C1, TOP2A, PTGS1, CHRNA7
Column: 41598_2019_Article_40694.nxml--Gene
Caption: In total, 4**5**  The 7 common targets associated with the most drugs known for the treatment of painPTGS2PTGS1HTR3ANR3C1CHRNA7TOP2AALOX5

Genes (51): NR1I2, CCND1, UGT1A3, ALOX15, BCL2, CASP9, PPARA, UGT1A8, TOP1, PTGS2, TMPRSS11D, ACACA, IFNG, NR0B2, FOS, PYGM, ALOX5, MPO, NOS3, EDN1, IKBKB, PYGL, SI, HIF1A, CYP1A2, REN, CYP3A4, PGD, MAPK1, VEGFA, MAPK8, CASP8, MAPK3, UGT1A7, COMT, HMGB1, UGT1A10, AKT1, TOP2A, KCNMA1, PLA2G1B, CYP2C19, G6PD, PYGB, IL2, ICAM1, TYR, NAMPT, PARP1, CYCS, CASP3
Column: 41598_2019_40694_MOESM3_ESM.xlsx-Sheet1-Table_S3_FFDS_targets_associated_with_at_least_two_compounds_or_herbs
Caption: thus, we retained 51 targets with at least two herbs or compounds in Table **S3**  Table S3

Genes (462): CYBB, GRIN2C, DCXR, ATP1A1, GRIA2, ESD, RNGTT, GM2A, CALCR, PRKDC, SSTR4, NR1I2, GABRA5, SMPD1, NR3C1, GPX3, PPARA, HTR1B, NQO2, CHRM1, GPX2, SCN5A, CACNA2D2, CALR, THBD, CYP2D6, NFKBIA, PLAT, GABRA1, CHRND, ASS1, ABAT, PTGER3, PRKAA1, CHRNA5, GCH1, STAT5B, VDR, BDKRB2, PRDX5, HAPLN4, MGST3, ABL1, TEK, NEU2, GSTK1, MTRR, GSS, TUBB1, CACNA1D, HABP2, LAYN, GSTZ1, RRM1, GLRA2, POLA1, GABBR1, LTC4S, CA2, GSTA5, DRD3, IKBKB, CACNB1, DRD2, COMT, GSTA3, KCNH6, NTRK2, CACNA1H, TACR2, GABRG1, MPO, KCNJ5, DRD5, SSTR2, SLC22A7, PLA2G2E, HTR3D, B2M, LCK, OPRK1, KDR, GLRA1, FABP2, ICAM1, TRHR, HPRT1, SLC12A7, CDK1, GLRX, PAH, PDE1B, TRPV3, TOP2B, AKR1C1, NEU1, PTGS1, KCNQ2, CHRNG, TACR1, MAPT, CHIT1, HTR3E, SSTR3, PADI4, PTGDR, HDAC9, CD44, TUBB, TUBA4A, CHRNA6, SOD2, ESRRA, ROCK1, MTR, GSTA4, AZIN2, CNR1, HMMR, CHRNA7, CACNB2, PRSS2, SLC7A3, ASIC1, GRIA4, POLB, MLNR, ACP1, GPX5, ALB, CHRNB1, LYZ, HAGH, IGF1R, ADORA2B, KCNJ6, HSD11B1, MMAB, SLC12A2, TRPA1, SRPK2, RNASE1, GLT6D1, SLC12A1, CUBN, PDE7B, GSTM5, SSTR5, CCKAR, GPX8, ADI1, ELN, CACNA1B, MAPK3, KCNH2, ANXA1, METAP2, GSTA1, CES1, GABBR2, HAPLN3, CHRNB3, EPX, FLT3, CMPK1, ADRB3, CHRNA3, TP53, CACNG1, PLA2G2A, TNF, ADRA1B, ADRA1A, SCN2A, PDPK1, LTF, CNR2, HTR2B, AVPR1A, MAPK14, OXT, PTGER4, CTSS, CHRNB4, SLC25A4, RYR1, HTR6, CHRM4, EPHA2, TLR4, ACP5, RTCB, SCN9A, BHMT, EGFR, NR0B1, CHRM5, CHRNA9, GRM5, RET, SLC22A6, TOP2A, SLC25A5, BCL2, HTR7, NTRK1, GABRR3, CASP1, GSTM2, GABRA2, TCN1, CHRM2, HPGDS, MTAP, KCNMA1, CYP19A1, SLC7A4, GRM1, SLC6A2, STAB2, NFKB2, SLC18A1, SLC22A8, CA4, SCN11A, SLC6A4, HRH2, ASMT, SLC22A11, GRIK1, TYMS, HRH4, GSR, KCNA5, KCNJ3, GDF5, SLC15A2, DRD4, TNFAIP6, TXNDC12, MGST1, HSPA5, KIT, ACHE, AVPR1B, MMP9, AMN, GSTP1, IL1B, CHRNA1, PGR, SSTR1, CACNA1A, HTR4, HTR3B, ADORA2A, CHRNA10, PDE7A, HTR1A, CFTR, CHRM3, VEGFA, KCND2, HTR2C, ADK, DRD1, VCAM1, GRIN2B, GPX7, GSTA2, OPRM1, ESR1, EDNRA, AKR1B1, GABRR2, FDPS, AHR, CREB1, GUCY1A2, ATP4A, KCND3, ADRA2A, ACADSB, CACNG2, GABRB3, CHRNA4, HTR3C, ADRA2B, HTR5A, RYR2, GLTP, PDGFD, ADORA1, GSTM4, MAPK12, GABRB2, GLO1, MAP4, NGFR, MAOA, GSTT1, APRT, GLRX2, GABRA6, CYCS, TRPM8, GNRHR, GABRQ, MMUT, SLC12A4, OPRD1, ATM, BCHE, MT-ND5, PPARD, CACNA1S, INSR, CHRNE, ATP5F1D, PRDX6, GABRA3, NOS2, GRIN3A, P2RX7, DDX39B, PTGR2, GRIN1, HRH1, HDAC2, FAAH, KCNQ1, KCNA1, PIK3CB, FYN, IL6R, VCAN, GABRB1, SV2A, GPX4, AVP, ASL, OPRL1, GABRA4, GRIN2A, IL6ST, SCN1A, RPS6KA3, SCN3A, GGT1, GSTO1, AVPR2, ALOX5, SCN4A, ITGB2, SRC, GABRE, PDGFRB, HRH3, CASP3, CXCR1, CHAT, GPX6, GRIA1, MTNR1A, NCAN, ASIC3, CALM1, SLC25A6, GABRR1, SLC7A1, SLC12A6, ABL2, ADRB1, NPR1, GRIA3, PTGDR2, SLC18A2, GGPS1, ATOX1, HTR1D, C1QBP, GSTM3, HABP4, PPAT, HAPLN1, ACACB, MME, PTAFR, OGDH, KCNH7, ATP2C1, MTNR1B, MMAA, PTPRC, ARG2, CHRNB2, DNMT1, GABRD, PIK3CD, PDE4B, CACNA1C, ADRA2C, GSTO2, ADRB2, RORB, PDE1A, CTSK, PIK3CA, SLC29A2, CHRNA2, GRIN2D, PTGER1, PRNP, GABRP, PPARG, DHFR, MAP2, MMACHC, CACNA2D1, PTGER2, SCN10A, MGST2, PGRMC1, SIGMAR1, HTR3A, HTR1E, AHCY, NTSR1, ADRA1D, GABRG3, KCNQ3, SLC15A1, SLC12A5, HTR2A, HMGCR, GSTM1, SLC29A1, GPX1, NOS3, PTGS2, MT-ND1, MAOB, CD2, GABRG2, IMPG2, BHMT2, CYP3A4, TRPV1, KCNJ9, TSPO, DBH, P2RX3, MET, SLC6A3, OXTR, AR, BDKRB1, ACTA1, YES1, ADORA3, PECR, ALDH5A1
Column: 41598_2019_40694_MOESM6_ESM.xlsx-Sheet1-Table_S6_Information_about_therapeutic_targets_of_drugs_with_indications_for_pain_Degrees_mean_the_number_of_drugs_of_pain
Caption: as an efficient approach for treating the disease. After we analyzed the networks (Table **S6**)  Table S6

Genes (141): NPPA, HTR1A, HGF, PENK, NTRK1, VAPB, KCND3, MATR3, PRPH, PDYN, SCN4A, P2RX7, FIG4, ADORA1, OPRK1, EPHA4, AVP, KCNQ1, KCNJ10, KCNQ2, CACNA1E, SCN9A, SCN5A, VCP, AQP1, MFN2, DCTN1, SCN3A, IL2, OPRD1, VIP, TREM2, TRHR, DRD2, HRH1, PROKR1, NTSR1, ALB, CHRNA7, ERBB4, NPY1R, GRM8, OPRM1, EDN1, KNG1, GRIN2B, CNR2, POR, GRM2, TRPM8, F2R, SQSTM1, ADK, UNC13A, HCRT, SIGMAR1, DAO, PLCB1, PDE7A, HTR7, LDLR, EGR1, CHRM2, IL1RN, CHRNA4, CHMP2B, NRG1, SLC9A1, FAAH, KCNQ3, SCN11A, CHEK2, TRPV3, SCNN1A, ATXN2, CHRNB2, PTGER1, COMT, COL17A1, FUS, TAC1, IFNA2, GRIN1, CACNA2D1, PON3, UBQLN2, TNF, PTGS2, ASIC1, DISC1, SOD1, ADORA2A, CACNA1B, CACNA2D3, CSF2, GRM1, GRIN2A, BDKRB2, PON1, GCH1, GRIK1, TRH, CSF3, PDE7B, TARDBP, OXT, SOD2, POMC, GRM3, CACNA1A, HOXD1, CNR1, OPTN, PPARGC1A, PTGER4, SCN1A, HNRNPA1, PON2, CRH, ANG, TRPV1, CACNA2D2, OPRL1, PFN1, P2RX3, AKT1, NEFH, TRPA1, CHRM4, SCN10A, CACNA1H, PNOC, CHRNA5, BDKRB1, CD2, ASIC3, NTF3, TBK1, HTR3B, P2RX4, ADM
Column: 41598_2019_40694_MOESM4_ESM.xlsx-Sheet1-Table_S4_Pain_related_disease_proteins
Caption: pain disease proteins-other human proteins PPI network. We used 141 pain disease proteins (Table **S4**)  Table S4

Genes (56): CACNA1A, LDLR, NTF3, AKT1, TBK1, SOD1, EDN1, AQP1, PDE7A, PPARGC1A, VCP, OXT, HTR3B, HRH1, ALB, F2R, PLCB1, DCTN1, UBQLN2, MFN2, PRPH, OPTN, PTGS2, SQSTM1, ATXN2, KCND3, ADORA2A, SCN3A, SOD2, PFN1, COMT, NTRK1, ANG, SIGMAR1, GRIN1, FUS, TNF, MATR3, KCNJ10, PON2, IL2, POR, EGR1, NRG1, TARDBP, CHRNA7, CHEK2, CD2, HTR1A, HNRNPA1, SCN5A, GRIN2B, GCH1, GRIN2A, VAPB, TAC1
Column: 41598_2019_40694_MOESM5_ESM.xlsx-Sheet1-Table_S5_56_FFDS_related_pain_disease_proteins_The_first_ten_proteins_were_primary_pain_disease_proteins_of_FFDS_and_the
Caption: can be defined as FFDS-related pain disease proteins. Fifty-six FFDS-related pain disease proteins (Table **S5**)  Table S5

Genes (222): SLC22A6, SREBF1, GNRH1, CYP2C19, CD1D, DHFR, HMOX1, IL6, CCR3, ATF3, B2M, CD36, HNF4G, IL15, KCNJ4, CDX2, TYR, JUN, AHCY, PLAU, FOS, MSMO1, PTGIR, HMGB1, TRPV4, MAPK1, EIF2S1, IFNG, ALOX5, BCHE, SULT1C2, PRKAA1, PTGS1, ACACA, AQP8, TAC1, TOP1, CASP3, APOB, STAT3, LALBA, CXCL8, NR1I2, NR1I3, AMY2B, CYCS, PLA2G4A, FABP4, AKT1, NOTCH1, GCG, CASP8, PDGFB, FABP2, TRPM5, RHO, ALDH1A1, COMP, KCNMA1, TRPM7, PARG, CASP9, LTC4S, CHRNA7, IL10, CYP2C8, MAPK3, UGT2B11, MYC, RXRA, CYP3A4, AMY2A, CDX1, ERVFRD-1, MPO, BECN1, PGD, CPT1A, ALDH3A2, HAL, ACO2, CHRFAM7A, BDNF, GCNT7, HSPA8, UGT1A10, PRKCG, CCN2, FOXP3, ALPP, RB1, NR3C1, AIFM1, PKM, CCL20, CYP2E1, IL4, CYP2J2, ALOX15B, TRAPPC6A, TBXA2R, TOP2A, FAXDC2, FABP3, PMP2, NR0B2, SULT1A1, MGAT5, PAEP, UGT1A8, NAMPT, NR5A1, IKBKB, SEC14L2, PTGS2, LTF, MAPK9, TRAPPC3L, PMM2, CHAT, RAB1B, RAB1A, NFE2L2, ALOX12, NQO1, CPT2, PPT1, SI, SFTPD, CCND1, PPIG, TRAPPC3, TLR4, VCAM1, CES1, BAK1, UGT1A7, ALOX15, CASP10, NOS3, CTNNB1, THBS4, CHUK, WDTC1, MTOR, ABCA1, TMPRSS11D, OXT, NFKBIA, LCK, COMT, PLA2G1B, PARP1, PYGB, THBS3, EIF2AK3, DECR1, ALDH3A1, DBI, IL17A, NT5E, PTPN3, ACO1, HTR3A, IL12B, CFTR, PTGDS, BCL2, TF, SREBF2, KCNJ1, MMP9, VEGFA, HIF1A, ERN1, SULT1A3, C1GALT1, PYGM, PTGES, FABP5, PYGL, EGF, ACHE, NOS2, UGT2B10, MMP2, MAPK14, TRAPPC4, ACBD7, REN, PPARA, MAPK8, ICAM1, CYP1A2, ENOX1, PRKCA, MGAM, RHOA, GANC, FABP1, TLR2, STK11, G6PD, CYP1A1, TRAPPC6B, IL2, ALB, GBA3, SULT1A2, UGT1A3, TRAPPC2, TRAPPC5, PGF, PRL, TRAPPC1, MIF, EDN1, TNF, BCL2A1, PROCR, PLA2G2A, KCNK18
Column: 41598_2019_40694_MOESM2_ESM.xlsx-Sheet1-Unnamed_2
Caption: is reasonable to organize herbs in a formula. Detailed information is available in Table **S2**  Table S2

Genes (109): AKT1, AIFM1, PYGM, CYP1A1, STK11, MAPK8, VEGFA, RHOA, PTPN3, TBXA2R, PARP1, TRAPPC3, BECN1, FABP5, RAB1A, SULT1A1, ALOX5, RB1, RAB1B, MAPK1, CHUK, PAEP, NR1I2, NFE2L2, NR1I3, CASP9, SREBF1, BCL2, TOP1, NOS2, B2M, PGD, FOXP3, LTF, PRKCG, AHCY, LCK, CYCS, PLA2G2A, ERN1, PROCR, SREBF2, PLA2G4A, PKM, NT5E, TRAPPC4, HMOX1, STAT3, NOS3, CTNNB1, CASP10, MAPK9, PRKAA1, NR3C1, NR5A1, VCAM1, JUN, G6PD, HSPA8, DECR1, HIF1A, EIF2S1, APOB, COMT, FOS, PPIG, HMGB1, MTOR, BAK1, ATF3, PPT1, ALDH3A2, IKBKB, ALPP, ABCA1, TRAPPC6A, NAMPT, NR0B2, PRKCA, TRAPPC2, MAPK14, CCND1, MMP2, TLR2, CPT1A, CASP8, CASP3, PYGB, TF, ACO2, MYC, PTGS2, ICAM1, CFTR, THBS3, PYGL, NFKBIA, RXRA, TNF, ALB, ACACA, MAPK3, TOP2A, TLR4, PPARA, NOTCH1, ACO1, MIF, EIF2AK3
Column: 41598_2019_40694_MOESM7_ESM.xlsx-Sheet1-Table_S7_Information_for_significant_targets_of_FFDS
Caption: FFDS targets. We calculated the degrees of FFDS targets, and 109 FFDS targets (Table **S7**)  Table S7

Paper: PMC6459854
